Paper: PMC6492969
Source: Rummagene, which extracts columns of genes from supplementary tables. Genes are given as human symbols even where the study used another organism, and not in the table's order.

Column: koni-08-06-1583547-s001.docx-0-Gene_name
Caption: Supplemental Material
Genes (39): FOXP3, GZMB, LAG3, AXIN2, HLA-DRA, CD3D, CD68, HLA-DOA, CD3G, CTLA4, CD1A, CD8A, NCR1, CD1B, CD163, LAMP3, KIT, CXCL16, CCL13, GNLY, IFNG, CD80, CD4, CD19, CXCR2, CXCL10, CCL4, LGR5, CXCR1, MS4A1, CXCL13, PDCD1, ACTB, CD160, CCL5, PDCD1LG2, CD274, CD40, TBX21
